Paper: PMC12581271
Source: Rummagene, which extracts columns of genes from supplementary tables. Genes are given as human symbols even where the study used another organism, and not in the table's order.

Column: 13045_2025_Article_1752.nxml-Table_1-Target
Genes (8): CD19, CD22, CD79B, CD33, EGFR, TNFRSF8, ERBB2, TNFRSF17
